Paper: PMC7525794
Source: Rummagene, which extracts columns of genes from supplementary tables. Genes are given as human symbols even where the study used another organism, and not in the table's order.

Column: ci9b01204_si_003.xlsx-Ensemble_models-Protein
Caption: ci9b01204_si_003.xlsx
Genes (12): AURKA BRAF FGFR1 MKNK1 PAK1 PDK1 PIK3CA RET RPS6KB1 SRC STK11 TTK

Column: ci9b01204.nxml--Unnamed_0
Caption: PAK1 QSAR models were predictive with ROC (receiver operating characteristic) scores higher than random (**Table 1**)  PCM Performance Per TargetatargetRETBRAFSRCS6KMKNK1TTK1ERK8PDK1PAK3AURKAPAK1FGFR1LKB1TAK1Average
Genes (12): AURKA BRAF FGFR1 MAPK15 MKNK1 PAK1 PAK3 PDK1 RET RPS6KB1 SRC STK11
